Paper: PMC12122170
Gene lists read by software from the paper's tables and supplementary files (Rummagene). Names were converted to human gene symbols, whatever the organism studied; row order is not kept.

Column: hc9-9-e0728.nxml-TABLE_2-Gene; hc9-9-e0728.nxml-TABLE_3-Unnamed_0
Genes (12): HSD17B13, IFNL3, IL6, MTHFR, MTTP, NR1I2, PARVB, PEMT, PNPLA3, PPARGC1A, SAMM50, TM6SF2
